Gene lists read by software from the paper's tables and supplementary files (Rummagene). Names were converted to human gene symbols, whatever the organism studied; row order is not kept.

Genes (23): AATF EFTUD2 U2AF2 RPS3 ZNF622 NOLC1 LSM11 SRSF1 GPKOW RBFOX2 FXR2 NCBP2 SF3A3 PUM1 SND1 METAP2 SMNDC1 DDX55 PABPN1 GRWD1 BCLAF1 U2AF1 PCBP1
Column: pgen.1011416.s010.pdf-0-miRNAP_RrePlaF8ted

Genes (16): HNRNPUL1 FKBP4 PABPN1 IGF2BP2 AKAP1 SUB1 TAF15 METAP2 DDX55 RBM5 AATF DHX30 XRCC6 SAFB2 FXR2 CDC40
Column: pgen.1011416.s010.pdf-1-AKAP8L

Genes (18): NIP7 HNRNPM FUS GRSF1 IGF2BP3 WDR43 SLTM AGGF1 XPO5 SDAD1 EIF4G2 DKC1 FASTKD2 DDX6 XRCC6 APOBEC3C QKI AKAP1
Column: pgen.1011416.s010.pdf-1-Unnamed_7

Genes (15): ZC3H8 IGF2BP2 EWSR1 PUM2 TARDBP CSTF2T UPF1 SRSF7 EIF3G SSB DDX59 APOBEC3C IGF2BP3 DDX6 SUPV3L1
Column: pgen.1011416.s010.pdf-1-Unnamed_16

Genes (10): AKAP1 HNRNPUL1 SRSF9 DGCR8 ABCF1 EIF4G2 DDX42 FXR1 TAF15 SLTM
Column: pgen.1011416.s010.pdf-3-CPSF6

Genes (8): SBDS PUS1 GNL3 NPM1 AARS1 WDR3 SLBP UTP3
Column: pgen.1011416.s010.pdf-4-SERBP1_CPEB4_TBRG4ABCF1

Genes (8): PPIL4 WRN NPM1 NSUN2 HNRNPU CPEB4 PUS1 SLBP
Column: pgen.1011416.s010.pdf-4-SAFBSAFB2_FUBP3

Genes (8): SF3B1 ILF3 DHX30 HNRNPC FKBP4 SLBP YWHAG DDX21
Column: pgen.1011416.s010.pdf-4-NOL12

Genes (8): DDX55 SUB1 DDX3X NCBP2 PABPC4 RPS3 LARP4 METAP2
Column: pgen.1011416.s021.pdf-0-Unnamed_0; pgen.1011416.s021.pdf-1-Unnamed_0; pgen.1011416.s021.pdf-2-Unnamed_0

Genes (50): SND1 SF3A3 SUB1 NCBP2 RPS3 UCHL5 IGF2BP1 AQR FXR2 RBFOX2 PCBP2 SMNDC1 NOLC1 DKC1 RBM22 ZNF622 SRSF1 TIAL1 GEMIN5 EFTUD2 TRA2A TIA1 BCLAF1 U2AF1 PABPC4 YBX3 BUD13 G3BP1 LIN28B AATF LSM11 ZNF800 SF3B4 PCBP1 PPIG DDX24 GPKOW PRPF4 DDX3X XRN2 KHSRP PRPF8 METAP2 PABPN1 LARP4 RBM15 PUM1 U2AF2 RBM5 DDX55
Column: pgen.1011416.s026.xlsx-S5_Table-S5_Table_Enrichment_of_FLEXI_reads_in_ENCODE_eCLIP_dataset_for_S12_Fig

Genes (1920): QTRT1 BRPF1 WDR73 DALRD3 MEGF6 ITPA PCGF2 SH2B1 GET3 FAU RPL24 HFE INO80B PUF60 TRAPPC14 PPP1R13L RUNX1 PDCD7 ALG12 DEDD PLEC PRKCE TTC23 KAT5 TBC1D9B WBP1 HLA-C F2RL3 BOLA1 TNFRSF12A TRIM6 SEC61A1 PCNX3 MCM2 BLTP3A ARHGAP4 ACTR6 TMEM214 RELL2 ACAD10 LRPPRC PTOV1 UBE2C H2AX PPFIA1 ALS2 SLC35H1 PRKAG1 TNRC18 CYTH3 RUSF1 CD276 RPLP2 APEX1 BRD4 HIP1R CRY1 RPS6KA3 CTDSP1 UBN1 RNF167 RAP2C CBX6 ACTG1 PDHB FTH1 TM9SF4 TRIM14 STAT5B DHPS IGSF9 AGER STARD3 PRRC2A SLC7A6 NPRL2 ABCA2 MRPL49 MBP RPS6KA1 DONSON MGAT4B DYNC1H1 VASP GPAT2 CCNL1 AP1G1 ARHGAP27 CEP295 IPO4 PSMD8 SLC5A6 LRRC57 RGS14 POLR1C TRIM38 CCDC106 UBA1 DDX5 ZNF446 SMPD1 ABCE1 SIGLEC12 CACNA1H TMX2 GLMN FDXR NAXD LRP3 MON1B GPATCH2L CDK5RAP3 GPI SETD5 SLC27A1 BOLA2B PGAP6 CEP70 HNRNPAB DUSP1 ATRX LZTR1 ZNF346 NONO POLD1 HSDL1 ATP6V0B INPP5K VPS52 CDCA3 SCARF1 NAA80 HACL2 PITRM1 PMM1 PIAS3 NOP56 WDR18 PCNT RBM10 SIGLEC6 SHKBP1 GOLGA8O MSTO1 KMT5C L3MBTL2 GPATCH4 NIBAN2 FGFR1 SLC12A4 TJP3 RPS14 STX1B KMT2D ARHGEF7 HNRNPL YIPF3 AGO4 STAT3 PLK3 CORO7 RASAL1 GUSB KRT8 ZNF512 CD2BP2 TGOLN2 RPS21 TEDC1 TFAP2C SPAG5 PA2G4 ADD1 CHFR COL9A2 RPS9 PPP1R14B EBNA1BP2 PTCH2 THOC6 RPS17 NCOR1 ZNF692 MSH2 TOP2A RABGGTB UCP2 CAD MFSD11 TIMM13 METTL3 ALAD KRT81 OTUD3 RPS8 UBE3B HMGN1 ZNRD2 MCRS1 R3HDM2 CCDC150 CENPI RRAS KCTD9 ANKRD52 INF2 MTO1 C19orf25 CCDC9B POLR3E DUSP8 EPS8L2 PPP1R12A SLC25A1 TROAP GPN2 ZDHHC14 SNX5 SBF1 TRPC4AP PDXDC1 GALNT18 NT5DC2 WAS MRPS10 EIF2A CXCL2 NEURL4 FHL3 ATN1 FN1 INTS1 TRA2A HAUS5 ARF6 ITGB4 BLTP2 KLF4 ACTR1B CAPG CDV3 C1orf159 TMEM134 MFSD12 INPPL1 ZSWIM4 SREBF1 ATP5F1A FDPS STING1 DEK AFMID FSTL1 IQGAP1 MUS81 KPNB1 MAN2B1 DET1 CATSPERG NFKB2 SNAPC4 ASL PRPF19 TRPM7 CKB KDM6B HSPBAP1 NPEPPS PKLR CIMAP3 NT5C3B MMS19 DGKZ COL13A1 CYFIP1 RTN4 HNRNPA1 KEAP1 MED24 NDUFV1 SESN2 CTSD ARRDC1 RINT1 PIM3 RRM1 PCBP2 ZC3HAV1L ADAM8 DNAJB6 NDST2 ECPAS TCF19 HSPA9 EIF4G1 SRSF10 TMEM63A WDR6 SYNJ2 ANKS3 RPL6 SYTL2 MAGED1 LARS1 MUTYH ACADVL CSNK1G2 ZMYND15 FLNA TMEM63B TRMT2A CALM3 REC8 SRC ZBTB10 ACTN4 GTF3C2 CCDC61 MAP4 CCHCR1 RPP21 DCTN1 RHOT2 NOXA1 CNOT8 PRPF3 PLEKHJ1 RAB35 ABCD4 FKBP10 PCSK7 DXO RPL8 PDCD2 KIF11 NOSIP TRIM27 PFDN4 SDSL TUBA1C CENPT TAF1 GRB10 ATP6V0A2 ERCC2 LAMA5 HTRA2 CHRNB1 POLRMT KDM4B DDAH2 RAPGEF2 STT3A SH3BP5L CCDC14 TBL3 ERBB3 RPL29 ZGPAT HECTD4 LONP1 SAFB2 BTAF1 RPS6KA4 SEMA4C GOLGA8K PTGES2 PCYT2 NELFCD CAMKK2 EXOSC10 LYPD6 BCLAF3 DIAPH1 ARRDC3 ORMDL3 SULT1A3 ANTXR2 C17orf58 HSPH1 TBC1D1 TLE3 FHIP2B CDK2 SEC16A PLEKHG3 FANCA KCTD15 ESPL1 IMPDH2 SH3GLB2 SYNGR2 PRRT2 KIFC2 DNAJC14 CTNNAL1 KIF21A CUL9 NOC2L ARAP3 BAK1 EP400 NELFE PIM2 STRBP BRD9 RHOC PAXX FAM32A LAT CPT1B DMTF1 LRWD1 MPP3 CHKA PPP4C EIF3C FLT3LG RBMX MTMR11 STIP1 RPS2 FKBP4 RPL13 MSH5 HCFC1 EIF4A2 NACC1 APBB3 ANK1 TAF15 SMARCD1 RFX5 XIAP PTPN7 FOSB RPS19 ZSCAN29 RFNG GATD1 IQGAP3 DNMT1 TRIM28 COL1A1 ERFE CPNE1 SLC20A1 RPS27A HARS2 HSF4 MAZ AP2A1 CHD3 DDIT3 SYNE3 TUBB4B COPS7A ABCC3 SMG1 CIAO2B BCL2L2 RBM48 FCHSD1 RNF5 DST SLC25A39 EIF2AK1 ZNF764 RNASET2 EEF1A1 RPS25 ILKAP TAOK2 SUN1 COPA ATP7B OSBPL7 PSMD2 ZNF700 SCRIB HEY1 SRF TNPO1 STRIP1 MKS1 WDR62 RPS27 CNTROB DBN1 ACTB TFIP11 COMMD9 KCTD3 TRIP10 SART1 OPA1 MAGEA2 MRFAP1 TCEA1 PCIF1 NUCLEOLIN CTBP2 KIFC1 CCN1 EGFL7 HECTD1 PEX5 CDCA8 CASP2 DPM1 TP53I11 E4F1 TRABD ECHDC2 DVL3 ACIN1 HSP90AB1 NPIPB13 MYO9A AAMP INCENP SRA1 TNFAIP3 DDX24 ARFGAP2 SH3BP2 TMSB10 MIGA2 DDX39A DYNC2I1 RALGDS FBXW2 MTMR14 ACY1 TMC6 USP48 PIM1 CAP1 FUBP1 SRPRA NOTCH3 POR CARM1 RAB24 PRPF8 SYMPK RASGRP4 BRICD5 DDIT4 EGLN2 PLXNA3 RSAD1 GNB2 UBAC1 PKD1 KMT5A LTV1 ODC1 VARS2 SRCAP ATXN7L3 NRBP1 AJUBA CUL7 DYNLT1 KCTD2 POLR2A TGFBR3L DAPK3 SNRNP70 EMD TEP1 SAT1 RBM34 SRSF7 CFAP119 ARHGAP45 UQCRB UBTF TCOF1 VPS13A CAPN10 CHD2 MAP3K11 MEF2B SRSF6 RASSF3 KAT8 SMTN TAOK3 ARPP19 MORN1 IER3 TMEM267 CHTF18 C8orf82 ARHGAP26 PPOX SCLY TUBGCP2 SULF2 TELO2 CTNS RBM3 MTOR TSTD1 PRKD2 PABPC1 CRY2 USP34 BHLHE40 TSPYL2 PLXNB2 GNA11 CCDC125 PHF20L1 PPP1CB CCDC107 BCR ZYX TMEM184A MCM7 CC2D1B SLX1A UQCRC1 DRAP1 CNP NOP9 NAALADL1 MVB12A HNRNPA3 WNT5A C6orf141 RABEP2 TIGD7 RPS13 SLC4A2 MOK GPS1 MVD TPM3 ETF1 ANAPC5 PTPRF VIPAS39 ZFPL1 TBC1D22A TOPBP1 CCDC78 ST3GAL5 TRAPPC1 CUTA ARHGAP11A RHBDL1 SLC10A3 PPP6R2 SYVN1 AHRR TIMELESS UTP25 NOTCH1 APBA3 CCDC28B RPS28 NUP160 NGDN CCNE2 ULK1 SHCBP1 ZNF224 CHD9 IPO11 TNS2 MROH1 DDX3X SLC75A1 COQ6 LAMB2 SERPINB6 HDLBP HYOU1 POLR3C PTBP2 TRAPPC2L MRPS24 EGFL8 TENT2 ATG2A CAP2 NECAP2 ESRP1 LMBR1L KIF13A PCGF1 NADK MADD ARF4 CCDC88B TMUB2 SFXN4 KHSRP ADAM19 DHX30 KANSL1 ELP5 EPB41L2 ZNF207 ST3GAL4 FBRS SH2D3A ABHD17A SRPK2 AURKB NIP7 KNL1 NEMF PDPK1 SMG5 CIRBP APH1A SLC11A2 RMND5B TMEM234 TNFRSF6B PPM1F MOAP1 CYP51A1 ARMC8 VAMP1 GABARAPL1 PKP4 DAGLB TPRN PLXND1 CENPK GDI2 CISH UBE3A MMS22L SEC14L1 SEC24C ANP32E CYB561 CENPX SSBP4 DKK1 JUP OST4 RCHY1 MAN2C1 ARMH3 STAT6 ATG4B TPM1 HDAC1 MOB2 CCT8 JAG1 CNNM3 CELSR2 RCOR2 CDC16 AGAP3 NXF1 PPIL2 GUK1 ATP8B2 SELENOH TNRC6B TAPBP GNL3 UPF3A SMARCA4 HINFP PTP4A2 PRPF40A SELENOS RACK1 ZGLP1 KDM5C TSPAN15 HNRNPUL1 CIT NAA10 GBF1 MCRIP1 ZC3H18 SERPINA1 CGN UBA3 UBE2D3 PRPF4 DVL2 MYO19 ATR ABCA7 RNF44 RGL2 APRT CNOT3 KRT80 UBE4B FANCI EIF6 RIMS4 MAPKBP1 TMPO PRR14 DUSP23 H2AZ1 SCYL1 APTX DDX54 EML3 TDP1 RPUSD3 ZFP69B MST1 NFATC4 TPP1 PICALM EZH2 FLYWCH1 ST3GAL3 TCP1 TCERG1 PNPT1 PNN GTPBP3 C17orf107 JMJD8 NARS1 MDP1 MRPL24 STXBP5 RNASEH2A SAPCD1 LUC7L EIF5 ARMC10 TPM2 TSC2 SIRAL2 KIF1A LMF2 TBC1D23 AXL RPL13A MCM4 ZWINT PDLIM4 COPZ1 KHDC4 SIDT2 RABGGTA USP20 CIZ1 BUD23 FRMD8 NAE1 ATP2C1 RUSC1 ASAP3 EIF3B EHMT1 RSBN1L FAM50A ARHGEF39 HES2 FOS SMARCD2 KPTN CREB3L1 WDR77 HOMER3 MNMIP1 ATP1A1 PPP1R10 C17orf75 RCE1 PC ZNF789 CBS ING4 SF3A3 PLXNB1 RPS6 SUGP1 HES1 CMBL ZNF12 CCDC85C C11orf98 MYNN BRIX1 ROMO1 PPP2R5D PPDPF CUL4A ZNF276 ARHGDIA SAT2 WDR41 MLX BOLA2 GPS2 POLG VARS1 UBE2V1 COL12A1 FAM91A1 SAMD4B EHBP1L1 HERC1 SETD1B WDR36 PRMT5 PRPF6 CSF2 IRF3 CLK2 MEF2D KRT18 APOO OBSCN THOC5 PCM1 SON YDJC PLEKHG5 METTL1 TTC21B PI4KA PHF1 MLST8 RECQL4 RCCD1 PNKP ING3 POLR1H TSR3 CCDC9 CCNG2 RASD1 EEIG2 FTL KPNA2 H3-3B ACTL6A PLEKHA6 ZNF512B TSR1 TAF11 VPS16 GRHL2 FBRSL1 EXOC5 XRCC3 NDUFA3 ANKRD13D PAK1IP1 LARP1 PTPN11 PPP6R1 NR1H2 ZBTB17 SRP54 RFC1 AMDHD2 AP4B1 MAP3K3 HDAC6 CLTC PIK3R2 IL24 GTF2H2 SF3A2 HACE1 UNK SERTAD3 NR4A1 IL18BP SEC63 SGSM2 EIF4B NUDT22 MYH9 RPL37A BCL2L11 ATF2 MORF4L1 HBA1 EIF5A YJU2B LMO2 PRR12 HIRIP3 CDC20 FBXO11 WASHC1 PROSER3 MYO9B ARHGEF2 TRIP12 RBM41 WWC2 FTSJ1 DCAF4 SLC6A9 ABCF1 ABCA8 LLGL1 AKAP8L IFRD2 NSMF FMNL3 RGS16 NRP1 OTUB1 ADAMTSL4 NBEAL2 SBNO2 CLPTM1 SEMA3B PGLS ZNF219 ARID4A CCDC57 LRCH4 ARHGAP23 BABAM1 DUS3L IRAK4 SRRM2 BSDC1 PHLDA2 CALR MT2A DDX11 TOMM40 MYL6 LARP7 IL17RC GIGYF1 HRAS EIF3G SNX6 PANK4 RSKR ZNF564 RPS5 DUSP11 PTPRJ NR2F2 DENND4B RBM12B CBFB CPSF1 HMCN1 DNASE1L2 ZNF598 PLEKHG4 RNF40 WARS1 CCDC12 TRMT112 MRI1 CKAP5 GOLGA2 DEXI ATF4 INTS3 HCLS1 HNRNPA2B1 LMNA DNAJA4 KIF20A PRKCSH CTSF C4A PBX1 EIF3I ATAD2 ALDH4A1 MIA2 CHERP IRF2BP2 EXOSC8 RPL36A RPL4 PHF11 TMEM184C RANBP2 RELA HSPBP1 UPF1 IFT172 HHEX ETAA1 SUGT1 FARP1 HDAC7 ARSA FARSB SPTLC3 TBP UBE2Q1 ABHD11 OSGEP FURIN LY6G6D RECQL MARK2 VMP1 SNX17 EEF1D SURF1 LEAP2 ARAF PARL AQP3 GPHRB YPEL3 SLC2A11 DENND11 GASK1B CAPN2 CYBC1 ABTB1 TASOR OPLAH RRP1 RPL7L1 WDR46 MED29 ATP2C2 UHRF2 TSLIG2 SDR39U1 SLC6A6 PAFAH1B3 ARHGAP11B HGS GTF2H4 KLF10 SUGP2 LIN54 PDE4D PTK2 NPIPB5 RPL38 PIGQ CLUH DERL2 ATG13 DOCK9 PLK1 RPL27 SURF2 CNKSR1 UBL4A TLN1 ADGRE5 PSMB2 MYB MRPS2 DPH2 NOP53 PUSL1 PPAN-P2RY11 TSC22D2 PCID2 TUBA1B UNC13D PFDN6 AMD1 SLC3A2 SPTAN1 CLN3 PTMA CBFA2T3 SNRNP200 KRI1 UCHL5 SMC4 CHD4 CDIPT CAMK1 SMPD4 HSP90B1 AKT2 RPLP0 ADH5 GALE FHOD1 FPGS CERS2 MAP2K7 RPL23 DUSP2 TARDBP CIART PNPLA6 PABIR3 DDX23 CDC6 RPL35A TRAM1 TNPO2 KIF5B EVL PSD4 SH2B3 COPB2 PIEZO1 EEF1B2 HNRNPU MIDEAS MTHFR ARID1A WDR74 RPS10 PTDSS1 GGA3 SPHK1 JMJD7-PLA2G4B UBFD1 ATF3 METTL17 ELOVL6 PTMS POLR3GL CDK10 BAIAP3 REXO1 PPIA TCIRG1 MIEN1 GMFG CREB3L4 CARD10 HSP90AA1 FBXW5 TMEM208 MDM2 SUPT16H NFATC2IP NCOA3 TBX2 PPL FXR2 TREX1 C16orf95 UBXN1 HNRNPUL2 UFM1 CCDC40 CDC25B RECQL5 RAVER1 TPI1 CDK11B ATF6B TUBG1 UBR4 PSME3 CCNF NAPA TMEM109 GAR1 RPL10 YIF1B SUN2 CROCC TRIM65 PEDS1 UBL5 WDR55 HDAC5 FNBP4 NUCB2 ZIC2 MAP7D1 ARL8A KHNYN RPL14 USP5 ATP13A2 TKT GTPBP4 ALDOA OGFRL1 UCKL1 NSUN5 PACSIN3 PTBP1 GPAA1 SZT2 KIF23 TMEM79 ACAP3 WDR45B STUB1 FDFT1 TUBGCP6 FLNC DHX9 TRAPPC12 CTC1 RIC1 WDR3 DDX41 RRP9 CIC PLK2 ESS2 TRAF6 ACLY NUP88 SIRT7 SETDB1 RHBDD3 ARHGEF11 SEC31B ZNF592 MTA1 USP19 CTSA HMG20B PPP1R12C BCKDK FKBP2 LUC7L3 GIT1 USP24 DNA2 TPCN1 SAFB PHF23 IRF2 MMP24OS ASIC3 INO80E MRPL53 AGRN RPS15 RGL3 SMC1A GMPR2 RBBP4 RNF31 RHPN1 PSMD4 SYNE2 GIPR RHBDF1 DMAP1 UPP1 KIFC3 ATXN2L METTL22 FAAP24 ZFP36 TOP2B ASCC1 TXNIP EPN3 CAV1 TM7SF2 POLDIP2 IL23A NSMCE4A AGO1 SCAPER SLC12A6 KDM8 LTBP4 RIPOR1 ANKRD27 YWHAZ TMEM94 ERRFI1 CNOT6 AP4M1 INAVA COPS6 MIOS ARHGEF1 ALKBH6 TOMM40L HMGN2 CTDNEP1 THUMPD3 HSPB1 AUP1 STXBP2 SCNN1D EID1 NUP188 MDN1 RIPOR3 FLII SDAD1 ANKRD1 KIF22 AP5Z1 OGT KIF2C NDOR1 SSRP1 PEX1 TCEA2 SETD1A DOK3 POLD4 PLCB3 SKIC3 BRD2 TOE1 PPIP5K1 TMEM129 POMT2 NUTF2 ZFHX2 NMRAL1 MLXIPL LGALS3BP CYTH2 GPX4 EI24 NUCB1 MYBBP1A PPWD1 AP1G2 AMOTL2 ANO8 EFL1 ZFAND1 DLAT MEN1 DNAJC21 GRN MTFR1L ECT2 CLCN7 IRF1 CS UBE2N KRT19 USP21 ATP5F1D FAH CLASRP NOL7 CD63 WTAP ECH1 GRINA CCT4 MANSC1 RNF6 SUPT5H RAB3GAP2 ZNF250 SPACA6 CAPNS1 MACF1 ARMCX5 FTSJ3 TADA3 DR1 CSNK2B ERVK3-1 HGH1 RPL12 PBXIP1 HNRNPK ABCF3 NCKIPSD NAPRT PYCR1 SRP9 ADGRG6 NUP214 AARSD1 SIK1 PAQR6 SYTL1 STX4 FAM13B HNRNPH1 METTL5 BCS1L SRSF5 PER1 CDK16 RAPGEFL1 NOSTRIN LYPLA2 PSME2 HNRNPDL IMPDH1 RNF123 AMIGO2 ZBTB35 RALBP1 RPS11 HLA-A CLTCL1 CELF1 PSME1 PRPF39 FANCG SLC9A6 RFXANK APEH SLC44A2 CLCN2 MCAM S100A4 LRIG2 ARL8B MED15 THRAP3 GOLGA8A UBR3 TONSL PXN ANLN LRIG1 SPATA20 LRCH1 DKC1 ZSCAN21 EIF3A TMEM147 MMP14 ZPR1 LPCAT3 ELMO3 LENG8 TNK2 N4BP2L2 DUT EIF4G2 RPL7A EXOC7 GAPDH BAG6 UBA7 HERC2 EPOR RDH13 S100A16 PLAU PHRF1 CLDND2 DMPK CABLES2 PQBP1 PCP2 PSMA3 ETV5 L1CAM CDK17 RIOK1 FANCL ARFIP2 WAC FUS PTPRH CDC42BPG PHC3 PRSS36 RPL5 CCNL2 DDOST CLMB WDHD1 NCAPH2 CD22 REX1BD HNRNPM EEF2 PLEKHN1 PLD3 FERMT3 FAM120AOS STX10 MYO10 DCTN2 DHX38 DPH3 TRIO MAN2A2 LRRC23 TMEM259 CLK4 RBM5 FARSA MRPL9 RPL36 ACD ZNF335 FHL1 COMMD4 DYNC1I2 SPTBN2 RPS16 YTHDF1 SMARCC2 TUT4 DNAJC10 ID1 CBX4 RBM42 RPL28 GANAB UPK3BL1 RBM25 MKNK2 ITGA2 RBM19 METTL9 FBL NOP2 LRRC45 PPP5C MRRF RNPS1 GRWD1 CCNE1 KRT10 POLD2 RAB29 CHD8 C8orf33 SHH DCAF11 N4BP3 TIMM44 STRN4 NUBP2 HSD17B8 CDK4 MAPK13 XRN1 HUWE1 MTG2 RPL41 ECEL1 MORC2 TBPL1 RPL10A NAP1L1 HSF1 TMEM67 FLYWCH2 MOV10 ACP2 RANGAP1 POLR3A CAPS RPS12 PLXNA1 MDK CIAO1 BACC1 TTLL3 EMC2 CSNK1D CPSF6 CDH24 EPHA10 CHD1 ZNF302 TIAL1 CDC45 DDB1 CROT TCEAL8 TWF1 SRSF1 RPL22L1 NAA40 RAC2 DOCK6 MOGS KMT2B DNPEP PKP3 KLHDC3 PRKAB1 RRBP1 PSMC5 RPS18 MAGEC1 PLEKHG2 ADAR SAPCD2 SLC2A4RG PIK3R1 WDR90 ZNF385A ARHGAP33 AKTIP VRK3 UHRF1 CCDC47 MED12 RBM22 RABL6 GAPVD1 EIF3L CNOT1 TRMT1 AAAS AGTRAP TTC3 ABCF2 DGAT1 PKN3 NPM3 PLCG1 USP7 HNRNPD RNASEH2C THOC2 FNDC3A TP53 TATDN2 NHP2 SLC38A2 PTPA PGK1 SLC9A5 GNPTG WHR1 U2AF1 CEP68 CDCA5 INTS8 GNG14 RPL18A TUFM BTBD19 TRAF7 SLC33A2 PTPN23 MIIP GLUL SHLD1 GADD45B TTC31 GRK2 IL32 TRIM39-RPP21 TBL1X ISYNA1 ATP2A3 CEP83 BIRC6 HMBS PHLDB1 CXCL3 EIF4H ALDH3B2 PRDM4 FCF1 ZC3H7B PFKFB3 RPAP1 CCN2 NCAPD3 MYRF PPT2 CNTRL MAMDC4 ZNHIT6 CCNB1 TRAF4 EIF4G3 STYX RAD23A NCAPD2 GCN1 MINK1 TMEM41A PDS5A USB1 ARL6IP4 UBAP2 ZSWIM8 SRRT POLE SPPL2A MICAL1 RNF20 NPIPB12 NACA DNPH1 CDK3 ADM ITGA3 DEF6 CDT1 NEXN AHI1 GFUS CXXC1 PFKL CLDND1 ZC3H4 PCLAF EIF4A1 SLTM KRIT1 SIK3 BAZ2A DNASE1 THBS3 SLC25A3 RPS3 KANSL3 MYSM1 EPHB2 HNRNPH3 CRTC3 MCRIP2 RAD23B PBX2 OS9 KIF1C SAMHD1 OCEL1 ECSIT UQCC4 STK25 USP54 PLCD1 ZFTRAF1 EIF3J HSPG2 TIMM29 NECTIN2 RELCH ADGRL1 SLC25A25 PLEKHH3 TMBIM6 AKT1S1 RTL10 NKIRAS2 TNFRSF1A PRPF40B IVNS1ABP FASN MIA3 LAD1 IFT88 MLLT1 LIG1 COPG1 SLC39A7 SKIC2 ESYT1 RNF10 SMARCAD1 RPL37 HDAC10 FIS1 MTA2 VAMP2 USP36 ACACA SEZ6L2 CTBP1 ATP5ME THBS1 OSMR COL7A1 TCEAL4 PPIG DLST ANAPC2 SPTBN1 EEF1G ADAM15 PNPLA2 NDUFS8 POLR2G CTNNB1 WDR1 SLC26A6 GMPPB GOLGA3 RRM2 CNBP KIF5A MROH6 ESRP2 CLIC1 LDB1 GNL1 ITPR3 ANKZF1 MFGE8 CREB3 BAZ1B NPIPA1 SMG9 EIF3CL ATG9A EEIG1 TAF1D FOXM1 GTF2F1 STK11 ANTKMT TSPOAP1
Column: pgen.1011416.s028.xlsx-S7_Table-Unnamed_6

Genes (1927): GTF3C2 ADAM8 PGK1 TKT UBN1 DNAJA4 ZNF700 DBN1 RNF167 DCTN2 CDK16 YIPF3 EGFL7 CXCL2 RNF10 GFUS TUBGCP6 FCF1 ETAA1 PGLS RUNX1 DNPH1 H3-3B ZDHHC14 PTP4A2 SPATA20 MAP3K11 SYMPK EIF3J GPI UBE2Q1 USP20 GPATCH4 PLK1 STAT3 WWC2 FPGS SCLY BABAM1 RRBP1 GOLGA8O PFDN6 LAMA5 ADD1 PRR12 UBL4A DOCK9 MOK LYPLA2 ARL8A SRA1 PITRM1 PCNT HCFC1 LGALS3BP EPS8L2 CEP68 HERC1 PSMD4 UQCRC1 ADH5 UBE3A PDHB WASHC1 MORC2 FHL1 COPS7A KIF11 SAPCD1 HACL2 CD63 FBXW2 ASCC1 GTF2H4 KIF23 MDM2 VRK3 PLEKHJ1 SH3BP5L LONP1 PIGQ HNRNPUL2 GRWD1 THBS3 AUP1 SDSL WDR46 SRRM2 WDR77 STAT6 CASP2 ECH1 GPHRB CSNK1D FTSJ1 BAZ2A ARF4 PBXIP1 SDAD1 C4A CCDC57 ZYX RPL13 ZNF592 BAZ1B EIF4G1 DALRD3 ORMDL3 RRP9 CS AP1G2 CKB FAM91A1 SULT1A3 RPL37 TM9SF4 TMX2 MAGED1 CCN2 ARHGEF2 UHRF2 CTDSP1 GATD1 CALM3 ADGRE5 DEK GOLGA3 GNG14 TREX1 ZNF276 KIF5B ZSCAN21 OST4 ADAM15 CHD9 NIBAN2 MLLT1 VPS13A RIMS4 SLC7A6 EEF1G SF3A3 SH2B3 EIF4G3 MFSD11 TGOLN2 KPNA2 CTSA SURF1 NDUFV1 TMEM63A MRPS10 HOMER3 FNDC3A CENPX NEURL4 DMAP1 ANK1 CCNE2 RGL3 S100A4 AKT1S1 KCTD15 SUGP2 CAMK1 TOP2A PQBP1 COL1A1 PSME3 ESS2 ODC1 ACIN1 GCN1 TCP1 CIAO1 POMT2 LIG1 USP5 PNPT1 ASAP3 PTPRH PHLDB1 LTBP4 IRF3 MSTO1 FSTL1 CDK11B CCNL1 PSMA3 HNRNPAB PIAS3 HSP90B1 COPG1 ARHGDIA SKIC3 WDR41 MTMR14 CTSF CTBP1 MFGE8 PLK3 CAD DAGLB MAN2A2 PKP4 ARHGEF11 FAM13B DERL2 LPCAT3 RAD23A WDR6 CCNB1 TMEM134 CRTC3 DNAJB6 INAVA PLEKHG3 GANAB HDAC1 ANKRD52 COPZ1 BCL2L11 APTX METTL9 GABARAPL1 EI24 MLX ANKRD27 PYCR1 ECHDC2 SEC16A PLD3 SART1 SBF1 CDC6 CNTROB MROH1 NAA10 CDC25B PUF60 MIDEAS E4F1 HNRNPD ZNF789 CLIC1 TTC3 PTPRF RPS21 TENT2 ARPP19 RPLP0 ATP2C2 PIM2 EIF3G SKIC2 USP34 CHERP PRPF4 NEMF NDUFS8 WDR45B UBA1 FN1 POLR3A SNX5 TSPYL2 HNRNPUL1 AHRR HRAS NSUN5 UPP1 SPAG5 STYX C1orf159 MSH5 ECT2 CSF2 STX4 NAALADL1 ZBTB10 PIEZO1 ARHGAP11B PTDSS1 PSME1 BAIAP3 MLST8 APRT EXOSC8 PCP2 NIP7 TNFRSF12A EEIG2 SETD1B TNRC6B NR1H2 MIOS NACC1 UBE2C LRCH4 TUBA1B RBBP4 MTMR11 PCID2 NUTF2 ARL6IP4 PDS5A PRKCE MRPL24 DMTF1 TPM1 FERMT3 IL17RC CC2D1B RPS10 NONO EMD ESYT1 C8orf33 TDP1 ACTL6A MKS1 ARMC8 EIF4G2 NOC2L AMOTL2 PLXND1 CLCN2 TLE3 EZH2 RIC1 MOV10 CCDC85C SIK1 TUBB4B TNFRSF1A ACAP3 CHFR GADD45B GNL1 NAXD RAB24 DCTN1 KRT10 TATDN2 AGRN PPM1F SYTL2 NAE1 ITGA2 BHLHE40 HSDL1 HSPB1 RALGDS HHEX PPP4C MORN1 CCT4 SLC44A2 POLD2 USP48 HES1 TMEM208 BCS1L LRRC45 MCRIP2 WDR55 TADA3 CCDC9B LOC112694756 C11orf98 MDK DNAJC14 KANSL1 NXF1 WDR18 SYNGR2 AP4B1 RAB35 AKAP8L FLYWCH2 DHX30 RASSF3 RPS16 PKD1 DET1 NUP88 RBM48 APBB3 PICALM MDN1 TOPBP1 BOLA2B USP36 HMGN2 CPSF1 ATXN7L3 NMRAL1 MAGEC1 HYOU1 CDK4 GNA11 GAPVD1 CENPI SYNE2 AP1G1 WDR90 ATR COMMD9 ARID1A RRAS LUC7L3 IRF2 ARID4A TPRN CDK10 CXCL3 TMEM184A SUPT5H NCAPD2 TARDBP RNF20 KRT18 SLC2A4RG DDX3X TRMT112 CAMKK2 PRMT5 DENND11 STXBP2 TBP METTL5 CCHCR1 RPS25 PTBP1 FAM120AOS EGLN2 COL12A1 RFNG RPL35A ILKAP ARF6 HIRIP3 ARFGAP2 RAD23B BCKDK ZNF692 PEDS1 CAP2 BOLA2 SEC24C LMF2 PNKP AP4M1 CNNM3 SLC6A6 MAP4 CHKA GTPBP3 HSF1 ZNF512B DVL3 TMC6 MYBBP1A CCDC78 DKC1 SELENOH HMGN1 CEP295 RPS6KA1 DDX39A MIGA2 PAFAH1B3 RMND5B DGKZ UBAP2 ABHD17A SAMHD1 KLHDC3 TIAL1 CAP1 PXN HDAC5 SLC12A4 MUTYH EEF2 NOSTRIN LAMB2 N4BP2L2 S100A16 PTK2 NPEPPS PIK3R2 KIF22 SREBF1 OCEL1 NBEAL2 TNPO1 L3MBTL2 POLD4 SRRT IPO4 TEDC1 EFL1 CCDC125 WDR1 MRPS24 SESN2 ZFP69B PPOX PTMA PPP1R12A PER1 SNX17 CYP51A1 ACADVL SERTAD3 ST3GAL4 CIT SRPK2 ATN1 SPTBN2 POLR3E SMPD1 ATF6B EGFL8 KHSRP TTLL3 CXXC1 SPTAN1 APOO CHD3 TRIM39-RPP21 PKN3 ATP2C1 MADD SYNJ2 LMBR1L TMEM94 FTL SNRNP70 BOLA1 RPL6 IER3 IPO11 IL23A SLC33A2 USP7 PHF20L1 TNS2 HFE PACSIN3 CLASRP NAA40 LRPPRC SERPINB6 HTRA2 POLR2G PRPF39 CDC16 NOTCH1 ALDOA PLEKHG2 UBE2N MDP1 RABGGTB PHF23 CHRNB1 SHCBP1 SLC26A6 MTOR FLII CTNNB1 PLK2 TBX2 ARMC10 RNF40 EIF3CL RPL27 RHOC OGT PRPF6 STXBP5 RFXANK RRP1 KDM4B YIF1B MAPKBP1 HNRNPM HLA-A RPL24 POLR2A ELP5 HGS FUBP1 REC8 HNRNPL DUSP23 PHF1 NCOR1 ECSIT NUP160 DLST INPPL1 RNF31 FDFT1 BIRC6 SELENOS EVL HNRNPA1 PRKD2 ACTN4 FDXR RPL7L1 FANCG RPL14 DDB1 MVD FAAP24 VPS52 SIGLEC12 INF2 SIRAL2 PCNX3 XRCC3 SIGLEC6 ITGA3 KRI1 FHIP2B COPB2 VARS1 MTFR1L RPS5 NUCB2 PCBP2 DNASE1L2 GTPBP4 KIF21A IQGAP1 ADAMTSL4 KRIT1 TIMELESS RBM3 PBX1 CDK17 ETV5 PFDN4 DUS3L ESRP2 RPL18A NRP1 CNTRL ATP5F1D SMTN TUBG1 DVL2 CCDC12 WTAP LAD1 PBX2 MINK1 OPA1 RPL41 PAQR6 DPH2 DCAF4 ERCC2 THUMPD3 TRIM28 ARHGAP27 KLF10 AAAS UBA7 CIC INPP5K FDPS SRC TRAF7 PPDPF PPL TMEM214 RHBDF1 RBM41 NOSIP CEP83 CHD4 KIF2C SCARF1 MAZ SYNE3 OSMR RDH13 CYB561 RPL13A TRIM14 GRB10 RAC2 NHP2 GIGYF1 NUDT22 TAF11 GUSB MRPL9 AURKB HDAC7 MOAP1 PMM1 PTPN7 ASIC3 CYTH3 AGO4 MNMIP1 RPS2 PPFIA1 PRPF40A LARS1 CHD1 TOP2B MYO10 ERFE VAMP1 RANBP2 FHOD1 EIF3A RPS27 CLMB GASK1B RPL12 POLR1H ANKRD13D PCGF1 TUFM ERVK3-1 GRN HACE1 RPS13 CCDC9 PC SLC25A39 DCAF11 TSC2 ZFHX2 TCEA1 CKAP5 CLK2 PRKAG1 STX1B CATSPERG SGSM2 ITPR3 RAB3GAP2 HEY1 IFT88 IFRD2 TBC1D9B TFAP2C RPP21 TMEM184C PNPLA2 FKBP10 MLXIPL POLR1C CUTA INTS1 UQCRB MED29 FRMD8 RPL36 UPK3BL2 ZNF346 EPN3 DUT COL9A2 ZFAND1 HERC2 MRFAP1 NELFE RPL38 MED12 KMT2B PRPF40B TSLIG2 EPOR SMC1A UBFD1 TTC21B ABCD4 CCDC61 RPL8 PSMC5 AGAP3 ALKBH6 SAT2 RBM19 MFSD12 TRAF6 RNASEH2A RNF44 REXO1 GPAA1 TPP1 RBM5 TMEM267 EHBP1L1 ATG4B PAXX DDX24 RHOT2 PPWD1 ZGPAT ARL8B PPP6R1 SAMD4B YWHAZ COL13A1 SETDB1 NGDN RPS14 PABIR3 PRPF19 RTN4 TIMM29 SLC25A1 MAMDC4 PCGF2 ING3 GPS1 NCKIPSD FLNA INCENP CDCA5 EIF2AK1 DAPK3 SEPTIN8 ZSWIM4 ALAD NADK TMEM129 NSMCE4A TMEM109 SRSF1 NDST2 SF3A2 SMPD4 KIFC3 GMPR2 DST KRT80 VARS2 RPS11 DMPK SLC27A1 CCNE1 RPLP2 ZPR1 SYTL1 PPIL2 GRHL2 PRPF8 PRR14 SH3BP2 RHPN1 ABHD11 PDE4D CROCC PDPK1 SRSF10 XRN1 CCDC106 ZNF764 CNBP ZC3HAV1L ATXN2L CUL4A RGL2 SURF2 SLC75A1 POR KDM5C MMP24OS AP5Z1 TECR SNAPC4 RASGRP4 PLXNA3 TRIO MYO19 PPP1R12C APH1A TMUB2 FARP1 ZNF12 STARD3 RAPGEFL1 SEMA3B SAFB APEX1 COQ6 IRF2BP2 RECQL4 C17orf107 KPTN RBM42 PLXNB1 MROH6 TRPM7 PRPF3 PRRT2 NUCLEOLIN WDR73 MYL6 CDCA8 HNRNPA2B1 ISYNA1 NRBP1 DXO ABCA2 EMC2 DENND4B GIT1 STRN4 LAT SDR39U1 EML3 RASD1 TNK2 MACF1 KMT5A MTA1 UBTF GNL3 TXNIP PFKL ABCA7 TIMM13 ADGRG6 CNOT3 TMSB10 ACD COPS6 RCCD1 PNPLA6 TPI1 SEC63 TMEM259 UPK3BL1 METTL1 PIK3R1 ADGRL1 FIS1 CBFB PTPA TIMM44 INTS3 RPL10A ABCE1 ZNF335 KLF4 USB1 CEP70 ASL SBNO2 CLTC SLC38A2 ARFIP2 PPP1R13L PLAU H2AX SEC31B DEDD ATP13A2 ZNF207 MCM2 AP2A1 CCDC40 UBL5 PLEKHG4 TPM3 NPM3 NEXN LZTR1 SMG1 HNRNPK PSMD8 KIF20A GOLGA2 TMPO STRBP APBA3 CD2BP2 ANAPC5 EIF4A2 SULF2 TOMM40L PFKFB3 MRPL49 NDOR1 TCEA2 SPPL2A RPS6 TROAP UBE4B CLDND1 UBXN1 CAPNS1 UBE3B TRMT1 CDT1 TRIM27 C17orf58 STK25 ZNF219 KRT81 RPL4 TOMM40 TRIM65 USP21 SERPINA1 ADM THOC6 PSME2 TRIM6 FOS SUN1 FBXO11 EEF1D CLN3 NOTCH3 SCNN1D TMEM41A CDIPT ZNF598 TCOF1 RABGGTA PPP6R2 TMEM63B GPAT2 SLC9A6 PROSER3 SRF EHMT1 RASAL1 ABCC3 ATG9A HUWE1 NDUFA3 SLC35H1 ZBTB17 ATP6V0B VMP1 LY6G6D TOE1 RPS27A RUSC1 GAR1 EEF1A1 CD22 RPL28 MANSC1 ZC3H7B CARM1 RECQL CIRBP ZSCAN29 WDR62 SLC5A6 EBNA1BP2 SAPCD2 PPP2R5D DUSP2 CNKSR1 USP19 PRSS36 BRPF1 EID1 MCRS1 RAP2C RFX5 RANGAP1 ARHGAP45 RIPOR1 LARP7 THBS1 PHC3 SH2D3A ESPL1 HNRNPH3 ATP7B TMEM147 TCEAL4 SRP9 CDC20 CTNS OTUD3 ARMH3 ECEL1 F2RL3 PTOV1 ABCA8 ZC3H4 HECTD4 ACTG1 EIF3C EIF4A1 MCRIP1 NFKB2 KAT5 KCTD9 ATG2A MEF2D SETD1A CREB3 CENPK DONSON BRICD5 MTHFR ITPA GPX4 FOSB RELCH FKBP2 UCP2 YPEL3 WDHD1 UPF1 RGS16 ANTKMT NOXA1 ARHGEF1 UHRF1 TBC1D23 HNRNPDL DDIT3 RPL5 GLMN SHLD1 COMMD4 AGO1 DDOST OSBPL7 RCOR2 RPL29 HSP90AA1 RNASEH2C RELL2 HSPBAP1 SRSF5 FAH RTL10 PPAN-P2RY11 GET3 RBM34 HSPG2 DOCK6 TNPO2 KCTD3 DDX5 LLGL1 BRD4 UBE2V1 EXOC5 EIF2A CRY2 MYRF CSNK1G2 SUGP1 DYNC1I2 NFATC2IP U2AF1 KIF1C RINT1 DDX23 HAUS5 GMPPB SPACA6 DKK1 FKBP4 RPL36A RPS15 RPS3 EPHA10 FANCI MYB GMFG RPS6KA3 JAG1 CBFA2T3 UNK CD276 CUL7 RPS8 TNRC18 SIK3 AMDHD2 MPP3 SPTBN1 HNRNPH1 STAT5B PSD4 FGFR1 ANKZF1 PRKCSH SMARCA4 RPS9 NARS1 TRPC4AP ERBB3 KDM6B LEAP2 NOP53 PHLDA2 NUBP2 RNF6 CBX6 CTNNAL1 CCDC47 SMARCD2 CBS METTL22 ARHGEF7 HLA-C CSNK2B MCM4 DDX54 VAMP2 MYO9B CARD10 NR4A1 KEAP1 KHDC4 BACC1 UCKL1 RPL37A FAU CHD2 ARHGAP11A TRIM38 GUK1 BSDC1 BRD2 PNN PHRF1 FASN IQGAP3 PTCH2 RRM1 CPT1B RBM22 TPCN1 DHX38 SLC11A2 TMEM79 POLRMT TUT4 SH3GLB2 TCEAL8 BCR AFMID NPIPA1 DIAPH1 CDCA3 TASOR KNL1 OSGEP MTG2 NUP188 OTUB1 ATP5F1A KIFC2 CALR TP53I11 FANCA MT2A UFM1 NAPRT SLC10A3 STIP1 CPSF6 AARSD1 PHF11 ELMO3 ARHGEF39 UTP25 FUS CCDC150 FLT3LG SLC25A25 JMJD7-PLA2G4B BTBD19 MRRF RALBP1 PTBP2 SYVN1 MYH9 DDX41 HES2 PPP5C OBSCN RPS12 PPP1CB NCAPD3 RPS18 LIN54 ZNF446 ANAPC2 TELO2 SEC61A1 SEPTIN2 SLC12A6 AGTRAP LRIG1 RIOK1 SMARCC2 ZNF512 MGAT4B CROT YDJC ACAD10 PTPRJ UBE2D3 CYFIP1 MED15 RBM12B CCNG2 DNA2 SCRIB PPIP5K1 AKT2 KHNYN IRAK4 CORO7 SHKBP1 STX10 RBM10 CAPS CLTCL1 MARK2 ACTR1B PPIG MARS1 COL7A1 LENG8 TRMT2A BUD23 SCYL1 PSMD2 RABEP2 ARHGAP26 ATP6V0A2 N4BP3 NPIPB5 PANK4 CHTF18 RPS17 CAPN10 SLTM OPLAH TNFRSF6B SLC39A7 ATP2A3 ABCF3 ANP32E HGH1 SMARCD1 C16orf95 HARS2 AJUBA DDX11 ADAR GNPTG ATG13 ARMCX5 DR1 ALG12 ARAP3 TAOK3 VIPAS39 TWF1 RFC1 WDR36 TRABD UBR4 PCLAF LRRC23 GIPR CNOT1 PA2G4 CCNF RBMX INO80E ABCF1 CTDNEP1 HMCN1 CIZ1 CNOT6 POLG PDCD7 CTSD GPS2 MAN2C1 ZGLP1 RAB29 CREB3L1 FBL ITGB4 C6orf141 THOC5 HSPH1 PGAP6 SCAPER MAN2B1 DRAP1 CAPG NSMF ANKS3 SUN2 RNF123 RPL23 FARSA SLC9A5 TTC23 ATP1A1 TRAPPC12 NAA80 ACACA HINFP RECQL5 SPHK1 MST1 KIF5A ATP5ME AGER WBP1 MMP14 NPIPB13 ADAM19 NAP1L1 KPNB1 C19orf25 MRI1 RPUSD3 TRAM1 CCT8 ZNF224 EIF3B IL32 DYNLT1 LMNA PARL SEC14L1 SSRP1 TAF1 MIA2 UQCC4 SIDT2 BCL2L2 GPN2 LRP3 PPIA ACP2 ABCF2 QTRT1 SLX1A MKNK2 DEF6 OGFRL1 HBA1 BRD9 PEX1 MAP7D1 TUBA1C PABPC1 BLTP2 IL18BP PAK1IP1 DNAJC10 HSF4 ANTXR2 DNMT1 NAPA CELF1 BAK1 HNRNPU SUPT16H KANSL3 ZNHIT6 TSC22D2 GALNT18 MAPK13 MRPL53 BRIX1 TCIRG1 PCYT2 XIAP PDLIM4 FBRSL1 FOXM1 TAF1D ZNF564 INTS8 OS9 CCDC88B NPRL2 CISH SRCAP CCDC107 FLYWCH1 CLCN7 SNX6 TSPOAP1 PTPN11 RPL22L1 DNAJC21 LRCH1 ALS2 IMPDH2 EXOSC10 R3HDM2 EPB41L2 TMEM234 NUP214 RGS14 CAV1 PCSK7 RNPS1 RCE1 CLK4 DDAH2 NOP2 PLEKHH3 SMG9 RPL10 HMG20B NUCB1 RHBDL1 YJU2B CUL9 METTL3 ZC3H18 DGAT1 AHI1 GALE GGA3 CDC42BPG AAMP ACLY STK11 H2AZ1 PSMB2 ZNF385A PTPN23 RNASET2 SNRNP200 LARP1 PCM1 CRY1 MYNN SRPRA CDH24 KIFC1 KMT5C HIP1R POLDIP2 POLR3C MMS19 KIF13A ST3GAL5 KRT19 EIF4B PTGES2 TFIP11 DPM1 TTC31 SZT2 ETF1 TSR1 IL24 CLUH CIAO2B CDK2 TBPL1 POLR3GL STUB1 POLD1 MICAL1 GOLGA8K CDC45 PRRC2A ATAD2 WHR1 FAM32A REX1BD PEX5 CCDC14 LTV1 CCDC28B ATP8B2 PPT2 PPP1R10 RPS28 AQP3 RHBDD3 KIF1A EIF3L ACTB STT3A DUSP1 RELA FMNL3 SEZ6L2 RNF5 DHPS BCLAF3 HMBS EIF6 ZIC2 MTA2 ARHGAP4 ARHGAP23 RPAP1 ACTR6 PLEKHN1 GBF1 EEIG1 RBM25 CCNL2 SMARCAD1 GRINA DEXI ALDH4A1 CBX4 L1CAM TAF15 GPATCH2L NPIPB12 TSTD1 ELOVL6 NCOA3 GRK2 JMJD8 AKTIP CREB3L4 HCLS1 SETD5 FHL3 PCIF1 SMC4 NELFCD FAM50A FARSB PLEC LMO2 DPH3 MYO9A CCN1 NR2F2 CYBC1 MEN1 KMT2D TRAPPC1 UBA3 SEMA4C AXL WDR74 CLDND2 FANCL PLCB3 EEF1B2 UPF3A ROMO1 EPHB2 ARSA TSR3 FXR2 BAG6 DNPEP GTF2H2 HNRNPA3 CIMAP3 LYPD6 COPA SAFB2 STRIP1 SLC6A9 IRF1 TMBIM6 EP400 USP24 NT5DC2 MAP2K7 HSD17B8 PUSL1 MMS22L BLTP3A CIART HDAC6 PLCG1 MAP3K3 AMIGO2 ZSWIM8 ANO8 PTMS LUC7L EIF3I TRAPPC14 FBRS CENPT TRIP10 TRAF4 CNOT8 RACK1 HDAC10 TRAPPC2L ZFPL1 ZNF250 MIIP TBL1X ING4 RABL6 CGN MSH2 SLC25A3 SH2B1 TCERG1 ZFP36 PDCD2 WNT5A MOGS DUSP8 PKP3 DDIT4 ID1 ESRP1 INO80B LRIG2 NECAP2 AMD1 TNFAIP3 IMPDH1 ATRX SMG5 KRT8 NECTIN2 PIM1 HSP90AB1 UNC13D QARS1 GLUL FCHSD1 EIF5 VPS16 PRDM4 CAPN2 MCAM TCF19 ECPAS TSPAN15 CTBP2 ARAF SLC2A11 CDK5RAP3 SUGT1 ARRDC3 ZNRD2 SRSF6 LDB1 MEGF6 KCTD2 MBP MVB12A MIA3 MCM7 FTH1 DYNC1H1 GTF2F1 TONSL RSBN1L HECTD1 DYNC2I1 TEP1 ERRFI1 ALDH3B2 MED24 MON1B SLC3A2 ULK1 ANLN TRA2A STING1 TRIP12 ST3GAL3 LRRC57 TP53 CELSR2 EIF4H HSPA9 GOLGA8A ZWINT HDLBP PLXNB2 ANKRD1 SIRT7 MAGEA2 NKIRAS2 RPS19 CFAP119 DHX9 GDI2 PDXDC1 WARS1 CERS2 USP54 VASP TPM2 SPTLC3 ZNF302 CTC1 THRAP3 ZMYND15 APEH RAPGEF2 SHH RPL7A METTL17 CMBL TBC1D22A UBAC1 FNBP4 TM7SF2 SON PLXNA1 YTHDF1 SLC4A2 RPS6KA4 TUBGCP2 FURIN RSAD1 TBC1D1 SLCO1B3-SLCO1B7 CDK3 HSPBP1 SFXN4 PRKAB1 UCHL5 PI4KA THOC2 RSKR SSBP4 CNP C8orf82 DUSP11 CHD8 MTO1 MORF4L1 GAPDH NOP56 SRP54 LRWD1 ATF3 CPNE1 RAVER1 KAT8 DLAT TIGD7 TJP3 CABLES2 POLE TGFBR3L MUS81 PPP1R14B NOP9 DNASE1 ATF4 DOK3 IVNS1ABP FLNC WAS RIPOR3 IFT172 CDV3 ARHGAP33 FBXW5 TBL3 CACNA1H EXOC7 MOB2 ABTB1 JUP MYSM1 TAPBP BTAF1 ZBTB35 RUSF1 SLC20A1 NACA LOC102724428 NCAPH2 SAT1 ZFTRAF1 PIM3 IGSF9 CYTH2 MIEN1 TLN1 PLEKHA6 ARRDC1 EIF5A MRPS2 PLEKHG5 NOL7 PKLR TMEM67 ATF2 CLPTM1 TAOK2 WDR3 WAC NFATC4 GNB2 ACY1 KDM8 FTSJ3 UBR3 RCHY1 SRSF7 C17orf75 NT5C3B PLCD1
Column: pgen.1011416.s028.xlsx-S7_Table-Unnamed_7

Genes (7): EIF4A1 H3-3B ACTB RPS2 POLG RAN JUP
Column: pgen.1011416.s031.xlsx-S9_Table-Unnamed_0

Paper: PMC11460701
